Paper: PMC11093686
Source: Rummagene, which extracts columns of genes from supplementary tables. Genes are given as human symbols even where the study used another organism, and not in the table's order.

Column: IJE2024-3090797.nxml-Table_1-Nearby_gene
Genes (11): CBS, CPS1, CUBN, DPEP1, FUT2, HNF1A, MMACHC, MMUT, MTHFR, MTR, NOX4
